Gene lists read by software from the paper's tables and supplementary files (Rummagene). Names were converted to human gene symbols, whatever the organism studied; row order is not kept.

Genes (241): GSTA1 BST1 GLUD1 AADAC TMEM59 SOD1 NHERF1 PAPOLA CMPK1 PLS1 TPM4 ARPC3 SLC27A4 CAPN2 BTG1 NCOA4 SCCPDH SAR1B DDX17 ENTPD5 CREB3L3 COX4I1 NKTR ATP5F1C ACSL5 CYSTM1 BCO1 HSD17B4 PMP22 KIDINS220 CRIP1 SLC28A2 FABP1 SF3B1 TM4SF20 EHHADH EIF5 CYB5A MGAT4A MGST3 EPCAM PICALM UGT1A6 CDC42 MYO1A ACY1 PGRMC1 YWHAE PTPRJ PSAP ATP11B GALM CD164 ATP5MC3 YWHAB CD3E TM4SF4 APOC3 RPS3A SLC4A4 APOB ENPP3 CDH17 SUCLG2 SPCS2 ADA APOBEC3A CDH1 KARS1 LPGAT1 CLIC1 NT5C3A COPB1 MT-ATP8 STK17B LTA4H CANX COL3A1 SELENOP JAK1 TXN USO1 GAPDH MTTP CLTC RAP1A BZW1 GDE1 COTL1 OTC ALDH1A1 UGDH ATP1A1 RPL27 MDH1 YWHAG GABARAP RAB2A CALM2 RPS27A KIF5B ALDOB ARPC2 TM4SF5 SERPINB1 ATP1B3 SULT1C4 MTCH2 MGST1 FTH1 EIF1 IPMK SBDS CDS1 SCP2 PPIA ACTR3 CHP2 RAB1A LIMA1 EIF4G2 HPGD PTP4A2 LAMP2 ACOX1 H3-3A MYL6 TXNDC5 SEC24A COX7B HSP90B1 ARHGAP18 YWHAZ GALNT1 TDP2 DSTN MT-CO1 ARF4 IDH1 RAD23B HSPA5 RETSAT NDFIP2 SDCBP ADAMDEC1 ODC1 SFPQ TM9SF3 PERP RPS7 ATP2B1 PSME1 CLTB CD74 DNAJA2 HNRNPA2B1 RPL3 ATP5F1A SH3BGRL2 PARP14 TM9SF2 MDH2 MCL1 APOA4 FAM13A PPP1CB SEC23A APOA1 SLC25A24 PPIP5K2 CYP4V2 MT-ATP6 PAK2 SLC35G1 CIDEB TMBIM4 ATP8B1 CES2 GUCA2B COX7C PHYH VIM TMPRSS15 ATP1B1 CALM1 ATP5F1B DDX3X TUT7 SUCLG1 KRT8 EEF1A1 ACTR2 SMIM24 ACTB ACAA1 CCL25 PLPP1 MATR3 P4HB RBM39 GDI2 ARCN1 OCIAD2 FMO5 CD2AP CAT CST3 FRK CLCA4 ABCC2 HSD17B11 TRAM1 SLC27A2 CD63 EMP1 ATP5PO UBE2J1 HNF4G IQGAP2 RBP2 MS4A8 LGALS3 ABCD3 ANXA2 CAPNS1 EWSR1 GLRX FABP2 RAB6A SEPTIN7 SMLR1 LGALS4 ANXA13 VIL1 ITM2B RAC1 RBM47 CYP51A1 KRT20 TMEM45B ACTG2
Column: pntd.0013399.s008.xlsx-Sheet1-Gene_name

Genes (25): ZNF467 ZNF777 TIFAB MRPL51 RNF144A OGFR RAB25 MN1 DTX2 COA7 TAF13 AIP CNN2 MEX3D CBX4 DCAF11 AQP3 ITGB3 KAZALD1 CYP2F1 ZNF831 THPO TBCC SLC20A1 VAMP1
Column: pntd.0013399.s013.xlsx-Sheet1-Gene

Genes (57): BMP2 NR1D2 PPP4R1 ANKHD1 PALM3 MRPL10 VAT1 PCDH17 RARA TRPM4 DNPEP ARL5A PRPF31 ATOSB UBE2M ZNRF4 TUSC2 CCT7 OGFOD1 TRAPPC1 CREB3L1 SLC38A3 LY75 DTX2 TRMT44 F2RL2 SLC39A6 CENPA ZNF503 AGO1 RASA3 ID3 PFDN2 CIAO2B CSTF2T AVPR1B RGP1 ARL16 MPC1 RAB5C POLR1A SLC29A3 GLTP RGMB GPAT4 PLCG1 PDAP1 NIPAL1 RDH16 SNX5 MUS81 DHX34 SLC35B2 AP2B1 EML3 SLC33A1 UGT8
Column: pntd.0013399.s014.xlsx-Sheet1-Gene

Genes (65): CDHR2 PGM2 RPL10 KRT8 SEPTIN11 COTL1 VCP COMT HDLBP ATP5IF1 TPR RPL23A RPL18A LAPTM5 HMGA1 TNFRSF1A DBNL MALL EMP1 SRSF1 RPL19 DAZAP2 RANBP2 SAT1 CFL1 NADK SNRNP200 EPRS1 MGST1 GCSAM LGALS4 RPS14 ACSL5 ITM2B BCAS1 TPI1 MYL6 SLC25A6 PSME2 TMEM185B P4HB HNRNPAB OR2AT4 TOPORS CRIP1 YBX3 RPL29 RPS6 ATP5F1B SF1 CAP1 RAB32 SSRP1 SLC35B2 TASOR2 NNT ATP1A1 RAB6A RPL7A FTH1 RPS16 GFPT1 KARS1 EPCAM EPS8L3
Column: pntd.0013399.s015.xlsx-Sheet1-Gene1

Genes (63): PRRC2A EPRS1 EPS8L3 SNRNP200 ARL6IP1 SRSF1 KPNB1 MGST1 RAB32 OR2AT4 PGM2 NADK RELCH CAP1 RPS14 P4HB LAPTM5 LAMP1 ARF1 YWHAZ GFPT1 TPR NNT CDHR2 BCAS1 RANBP2 HTR2B SAT1 HMGA1 SCARB2 ITM2B RPL19 EMP1 SLC25A6 TJP1 KARS1 ZZEF1 HDLBP RAB6A APP ATP1A1 FOXN3 SSR4 SSRP1 HADHB MYL6 YBX3 COMT ATP5F1B MTHFD1 ACSL5 DAZAP2 TMPRSS4 PSMD1 RPL29 VCP RPL10 HNRNPAB CD163 PPA1 GCSAM SF1 PPIB
Column: pntd.0013399.s015.xlsx-Sheet1-Gene2

Paper: PMC12370191
